Paper: PMC3564494
Gene lists read by software from the paper's tables and supplementary files (Rummagene). Names were converted to human gene symbols, whatever the organism studied; row order is not kept.

Column: v1.xml-Table_1-Gene_Symbol
Genes (59): ABCC2, AHSA1, AKR1B1, AKR1B10, AKR1C3, ALDH1B1, ALDH3A1, ALDH3A2, AOX1, BLVRA, BLVRB, CBR1, CBR3, COX4I1, COXFA4, DNAJB4, DNAJB9, EPHX1, FTH1, FTHL17, FTL, G6PD, GCLC, GCLM, GGT1, GGTLC1, GLRX, GLS, GPX2, GPX8, GSR, GSTM1, GSTM4, HK1, HMOX1, HSPA1A, HSPB8, MGST1, MT-CO2, NQO1, PGAM1, PGD, PRDX1, PTGR1, SDR42E1, SRXN1, SULT1A1, SULT1A2, TALDO1, TKT, TMX1, TMX4, TXN, TXNRD1, UBE2H, UBE2K, UBE2S, UGDH, UGT1A6
